Paper: PMC9467408
Source: Rummagene, which extracts columns of genes from supplementary tables. Genes are given as human symbols even where the study used another organism, and not in the table's order.

Column: aging-14-204223-s004.xlsx-Supplementary_Table_4-Supplementary_Table_4_List_of_280_splicing_factors
Caption: splicing factors (SFs). The expression of 280 SFs obtained from previous study was examined (**Supplementary Table 4**)
Genes (271): ALYREF, AQR, ARL6IP4, BARD1, C1QBP, CCAR1, CD2BP2, CDC40, CDC5L, CELF1, CELF2, CELF3, CELF4, CELF6, CLASRP, CLK1, CLNS1A, CLP1, CPSF1, CPSF2, CPSF3, CPSF7, CRNKL1, CSTF1, CSTF2, CSTF3, CWC15, DBR1, DDX1, DDX20, DDX23, DDX39A, DDX42, DDX46, DDX5, DEK, DHX15, DHX16, DHX32, DHX35, DHX38, DHX8, DHX9, DNAJC8, EFTUD2, EIF4A3, ESS2, FRG1, FUS, GEMIN4, GEMIN5, GEMIN6, GEMIN7, GEMIN8, HNRNPA0, HNRNPA1, HNRNPA2B1, HNRNPD, HNRNPF, HNRNPH1, HNRNPH2, HNRNPH3, HNRNPK, HNRNPL, HNRNPM, HNRNPR, HNRNPU, HNRNPUL1, ISY1, IVNS1ABP, KHDRBS3, KHSRP, LGALS3, LSM1, LSM10, LSM11, LSM2, LSM3, LSM4, LSM5, LSM6, LSM7, LSM8, LUC7L, LUC7L3, MAGOH, MAGOHB, MELK, MTREX, NCBP1, NCBP2, NOL3, NONO, NOVA1, NUDT21, PABPC1, PABPN1, PAPOLA, PCBP1, PCBP2, PCF11, PHF5A, PLRG1, PNISR, PNN, POLR2A, POLR2B, POLR2C, POLR2D, POLR2E, POLR2F, POLR2G, POLR2H, POLR2I, POLR2J, POLR2K, POLR2L, PPAN, PPIE, PPIG, PPIH, PPIL1, PPIL3, PPM1G, PPP1R8, PPP4R2, PPWD1, PRMT7, PRP4K, PRPF18, PRPF19, PRPF3, PRPF31, PRPF38A, PRPF38B, PRPF39, PRPF4, PRPF40A, PRPF40B, PRPF6, PRPF8, PSIP1, PSKH1, PTBP1, PTBP2, PUF60, QKI, RALY, RBFOX1, RBFOX2, RBM10, RBM15B, RBM17, RBM22, RBM23, RBM25, RBM28, RBM39, RBM4, RBM4B, RBM5, RBM8A, RBMX, RNPS1, RPS13, RSRC1, SART1, SART3, SCAF1, SCAF11, SCAF4, SCNM1, SF1, SF3A1, SF3A2, SF3A3, SF3B1, SF3B2, SF3B3, SF3B4, SF3B5, SF3B6, SFPQ, SFSWAP, SLU7, SMC1A, SMNDC1, SNRNP200, SNRNP25, SNRNP27, SNRNP35, SNRNP40, SNRNP48, SNRNP70, SNRPA, SNRPA1, SNRPB, SNRPB2, SNRPC, SNRPD1, SNRPD2, SNRPD3, SNRPF, SNRPN, SNU13, SNUPN, SNW1, SON, SREK1, SREK1IP1, SRPK1, SRPK2, SRRM1, SRRM2, SRSF1, SRSF10, SRSF11, SRSF2, SRSF3, SRSF4, SRSF5, SRSF6, SRSF7, SRSF9, STRAP, SUGP1, SUGP2, SYF2, SYNCRIP, TARDBP, TCERG1, TFIP11, TGS1, THOC1, THOC2, TNPO3, TRA2A, TRA2B, TRPT1, TSEN2, TSEN34, TSEN54, TTF2, TXNL4A, TXNL4B, U2AF1, U2AF1L4, U2AF2, UBL5, UPF1, UPF2, UPF3A, UPF3B, USP39, VIRMA, WAC, WBP11, WBP4, WDR25, WDR77, WDR83, WT1, WTAP, XAB2, YBX1, YTHDC1, ZCCHC8, ZCRB1, ZMAT5, ZRANB2, ZRSR2
